Paper: PMC12070650
Gene lists read by software from the paper's tables and supplementary files (Rummagene). Names were converted to human gene symbols, whatever the organism studied; row order is not kept.

Column: 12933_2025_2738_MOESM1_ESM.xlsx-Table_S4-Table_S4_Differential_plasma_proteomics_in_obese_patients
Genes (401): CTSV, CA5A, IL10RB, PSME2, GHRL, RELT, NOS3, VCAN, CRHBP, FABP5, CRTAM, ADGRG1, VWC2, FABP4, TNFRSF4, GSTA1, COL6A3, OSM, OPTC, GDF2, GUSB, HAVCR1, TACSTD2, CD83, CA6, RETN, SULT2A1, IL7R, PLA2G10, CES1, PTPRF, THY1, TGFB1, COLEC12, BST2, ENPP7, ARSA, CTSB, DPY30, CD6, CCN5, LCN2, GZMA, WIF1, S100A12, DLL1, TNFRSF6B, IGFBP4, CTSZ, C2CD2L, NFKBIE, MAD1L1, LBP, DEFA1, TNFRSF14, ACE2, MMP13, NT5E, CR2, CD74, MMP9, FCER2, GH1, FUT8, GGT1, CSF3, VSTM2L, PON3, PDGFC, HSPG2, GOLM2, TIMP4, RET, TREML2, SSC5D, LAIR1, ISLR2, DDC, NADK, HGF, CNDP1, CCL16, LGALS1, CNTN3, CREG1, VWA1, LILRB2, CEACAM8, TNFRSF13B, HSPB6, SERPINE1, MEP1B, AARSD1, CCDC80, IFNLR1, CCL3, IL2RA, CD79B, UMOD, CELA3A, AGER, C19orf12, CDH15, TPP1, RNASE3, FST, ENPP5, LRRC25, CLMP, FGF19, PTPRN2, ICAM1, EFNA4, SIGLEC10, FGF23, FBP1, TGFBR2, NTRK3, MSR1, CPM, ST3GAL1, CDHR1, BAIAP2, KRT19, FGF21, ANGPT2, CES3, HAVCR2, S100A11, NFATC3, ESM1, ANG, CSTB, WFIKKN1, CAPG, PTGDS, VEGFA, GFER, SFRP1, CLEC4D, CPE, CCL14, IL18, CD177, RTN4R, CD300C, SERPINA9, MFAP5, NPPB, CNTN2, RBKS, CCL19, PLA2G1B, CST3, SCGB3A2, PGLYRP1, RARRES2, IL13RA1, CHGB, CCN3, MZB1, CDHR5, PPP3R1, SERPINA12, CTSO, CCL7, CES2, ITGA11, OGN, ADGRE5, GUCA2A, KYNU, CCL22, APBB1IP, ICAM4, HAO1, IL6, ANGPTL2, HSD11B1, CD300E, SEMA3F, HS3ST3B1, EDIL3, ITGA5, TNFRSF13C, DNMBP, ADGRE2, CD22, ASGR1, FGF5, LTBP3, VSIG4, PRSS27, CCL8, CA14, IQGAP2, CLEC4G, CDHR2, RAB6A, TNFRSF10B, CCL27, ERBB2, GLRX, ANGPTL4, C1QTNF1, SIT1, GLO1, CGREF1, DDAH1, PLTP, NUCB2, LGALS9, STC1, NAMPT, PLAT, MARCO, OMD, SPON2, REG1A, SETMAR, TFRC, DSC2, ADM, ADAMTS16, INHBC, IL18R1, MPO, AGXT, AGRN, OXT, CD33, FABP1, IL12B, TNFRSF10A, FOLR2, VNN2, ISM1, EGLN1, MME, BID, SSC4D, IL6R, IL5RA, POLR2F, ITGB6, CEBPB, IL12A, PCSK9, ICAM5, CCL21, LILRA2, IL1R1, CCL4, THBS4, SCG2, SERPINB8, GFRA1, EFNA1, LAP3, OMG, AMY2B, GAS6, LEP, DEFA1B, PAMR1, CST7, MMP8, COL18A1, SMOC2, TCL1A, LAMP3, BCAN, GDF15, SMOC1, PAG1, TIMP1, NEFL, MVK, CA9, FETUB, NCAN, LRP11, LILRB5, LILRA5, TMPRSS5, CNTN5, AHCY, RTBDN, ALDH1A1, DKK3, PODXL2, LHPP, PBLD, FSTL3, CD5, B4GAT1, CD99L2, WARS1, TNFSF14, TNFSF11, DPP6, TIMP3, SCG3, IFNGR2, ADH4, GRPEL1, ADGRG2, ANKRD54, PRCP, TNFRSF11A, PSG1, ART3, LSP1, ENAH, LDLR, CRLF1, NOMO1, DCXR, FURIN, GPR37, LPL, SLITRK2, AZU1, IGSF8, KLK14, IGSF3, FGR, IGFBP2, PSPN, PRSS8, CD163, DNER, ACY1, LTBP2, GSTA3, FES, PTS, CD302, ADAM8, SORD, LILRB4, IL1RAP, RBP5, CTRC, CSF1, WFIKKN2, TIMD4, SEZ6L, VEGFD, FCAR, CDH2, CCL18, NCAM2, CCN4, ADAMTS15, NPTXR, KRT18, IL17RB, SLC39A5, TREM2, CD28, FCRL1, CXCL13, VWF, CD46, IL16, COL4A1, BAG3, KLK6, IL20, IGFBP1, HNMT, MOG, GGH, AMN, CCL28, XG, SMPDL3A, DPT, CEACAM21, MEGF10, CRIP2, FCRL3, SNCG, EPHA1, APLP1, PILRA, SCARA5, EFEMP1, PLIN1, CALB2, THOP1, RIGI, IL10, C2, TNFRSF1A, AMY2A, LILRB1, CCL13, SCLY, SIGLEC1

Column: 12933_2025_2738_MOESM1_ESM.xlsx-Table_S5-Table_S5_Differential_plasma_proteomics_in_patients_with_type_2_diabetes
Genes (436): RGMA, MSR1, BCAN, ERBB2, CTSD, CRHBP, IL18, OXT, IL1R1, INHBC, CST3, HAVCR1, KLB, HAGH, HAO1, GLRX, AIF1, MATN2, PLAUR, SPP1, PVR, EFEMP1, CRIP2, KLK14, LBP, LRRC25, LAYN, CCL20, LY6D, FABP9, NFATC3, FETUB, CNTN5, CA1, KLK10, DNER, CCN4, CD1C, THBS2, CBLN4, PTPRN2, VEGFA, CTSC, ANG, ITGA11, CCDC80, CA5A, LGMN, SIGLEC10, SSC5D, CDHR5, TACSTD2, TGM2, NTRK2, ADM, FABP4, FCGR2A, COL4A1, TNFRSF6B, IDUA, PTPRS, FCRL5, TNFRSF11B, FGFBP1, IL18BP, TNFRSF14, LPL, PSME2, ANGPT2, MARCO, GPR37, LPO, RNASE3, CXCL8, KDR, GSTA3, ICAM1, COL18A1, IL10RB, SPON2, SELE, CLEC4D, NOTCH3, S100A12, TGFB1, CCL22, BAIAP2, TCN2, MEGF9, GP1BA, FGF21, IL6, RBP5, TGFBI, NCF2, ACAN, CCL15, PROC, ICAM4, OPTC, PTS, NADK, GRN, PRCP, FURIN, PLXNB2, RBKS, PLIN1, EGLN1, GLB1, CRH, ALDH3A1, MCAM, MFGE8, SMPD1, IGFBP2, TIMP1, PDGFC, IL17RB, COL6A3, LRP1, AGRP, ALDH1A1, TNFSF13B, CCL25, HSD11B1, SPARCL1, MASP1, ADGRG1, STC1, CD274, PAMR1, ADAMTS8, PON3, RARRES2, C1QTNF1, RGMB, ANGPTL4, CEACAM21, AGXT, CALCA, CREG1, GRPEL1, LILRB4, MVK, IFNGR2, B4GALT1, LGALS1, GHRL, CARHSP1, CEBPB, LSP1, CSTB, TNFSF12, ASGR1, CDH1, RET, FAS, CD22, NTRK3, CLEC4G, NT5E, SCGB3A2, FGF5, CTSS, MMP13, PIGR, AMBP, SPINK5, IL13RA1, PLA2G1B, GDF2, CDNF, ATP5PO, CD302, AHSP, HK2, DPY30, MFAP5, IGSF8, MET, FABP1, HGF, SEMA3F, MPO, EFNA4, MEGF10, PLAT, AMY2A, LILRB1, NFASC, VSTM2L, CA6, HSPB6, VCAN, LGALS4, NCAN, MMP8, KYNU, TNFRSF1A, GFER, TEK, CANT1, VWF, ITGA5, IL16, SCG3, OLR1, GGH, WIF1, FGR, AGER, KLK1, CCL16, TGFBR3, CA2, SEZ6L, SLC39A5, ACP5, ANGPTL2, CEACAM1, ADGRG2, PON2, ADAMTS15, ESM1, UMOD, GGT5, LEP, CDH17, APBB1IP, CSF1, AZU1, EPS8L2, IGF2R, MUC13, MMP9, SIGLEC1, F9, NCAM1, DCXR, IL18R1, COLEC12, CD163, NPY, GSTA1, SIGLEC7, GOLM2, RTN4R, IGSF3, CCL18, CR2, THY1, CPE, SIT1, CTSB, PSPN, WNT9A, LAIR1, TNFRSF10A, GPC5, FABP5, ART3, HNMT, CPM, VSIG4, CD4, CDH2, ENPP7, EFNA1, TFPI, EPO, ADH4, SMOC1, ARSA, FBP1, HMBS, APLP1, IGFBP4, LAMP2, WFIKKN2, C2, VNN2, CNTN3, KAZALD1, LHPP, BST2, LTBP2, CSF3, CES1, IGFBP1, TMPRSS15, ACE2, GALNT10, CD99L2, CD14, ACY1, EPHA1, LILRA2, TNFRSF10B, PCSK9, C4BPB, GBP4, CD300C, MIA, CCL21, SERPINB8, LDLR, CD8A, ENPP5, TNFRSF1B, ST3GAL1, PSG1, MZB1, CES3, CD83, NOMO1, TNFSF14, GH1, LGALS9, C19orf12, DDAH1, TGFBR2, SORD, CLUL1, KIRREL2, LEPR, S100A11, MICA, TPSAB1, MAD1L1, OMD, SELPLG, CA14, STC2, TPP1, GAS6, GDF15, VWA1, CCN1, CSF2RA, CLPS, CDON, GLO1, PILRA, NOS3, CLEC4A, SERPINE1, SETMAR, SCLY, MLN, KRT18, LILRA5, ROBO1, PLA2G10, SEMA7A, OBP2B, IQGAP2, MICB, PODXL2, CD93, ISM1, TREM2, TNFRSF11A, CDHR2, PRSS8, SULT2A1, PLA2G15, CDCP1, COL1A1, ADGRE2, GGT1, DCN, AGR3, KITLG, FSTL3, ACAA1, GAL, DKK3, HAVCR2, EGFL7, MME, GFRA1, PLTP, CGREF1, TIMD4, IL1RN, FGFR2, FCAR, CST6, TIMP3, AGRN, MATN3, KLK6, ST6GAL1, OSM, REN, EZR, DSG4, ADA2, PGF, AMY2B, NRCAM, THOP1, CRLF1, GFAP, LAMP3, CTSO, ALPP, CHI3L1, PKLR, GUSB, FGF23, CST7, ERBB3, ITGAV, F7, THBS4, PBLD, ARG1, CD300LG, CES2, GCG, CCN5, CEACAM8, FST, CCL7, SSC4D, RNASET2, PTPRM, LRRN1, FASLG, CNDP1, IGFBPL1, CRTAC1, CD34, CTSZ

Column: 12933_2025_2738_MOESM1_ESM.xlsx-Table_S8-Unnamed_1
Genes (42): VWF, CST3, ADM, LIF, ICAM1, TGFBR2, FGF19, C5, GHRL, ANGPT2, CDH2, RETN, LCN2, MMP9, IL16, TIMP3, OXT, AGER, LEP, IL17F, ESM1, COL1A1, DSC2, TGFB1, TNFSF11, HGF, ANGPTL4, TIMP4, GDF15, PLAT, FGF5, TNFRSF1A, SERPINE1, TP53, PCSK9, COL28A1, CDH17, IL1R1, CSF3, TIMP1, NPPB, MPO

Column: 12933_2025_2738_MOESM1_ESM.xlsx-Table_S9-Unnamed_1
Genes (54): CDH17, COL1A1, AGER, CSF3, TIMP3, PLAT, TNFRSF11B, TIMP1, GSN, TP53, C5, CD8A, FGF5, PLAUR, KDR, LEP, F7, TFPI, CD4, EPYC, GDF15, CXCL8, CDH2, TEK, IL16, EPO, REN, OXT, VWF, ESM1, FABP4, TNFRSF1A, ADM, MMP9, ANGPT2, IL1R1, PGF, ANGPTL4, F9, COL28A1, TNFRSF1B, CTSO, GHRL, HGF, ICAM1, SERPINE1, GCG, SELE, IL1RN, CST3, TGFBR2, SPP1, TGFB1, PCSK9

Column: 12933_2025_2738_MOESM1_ESM.xlsx-Table_S12-Table_S12_Mendelian_Randomization_analysis_on_the_causal_effect_between_obesity-induced_plasma_protein_and_HFpEF; 12933_2025_2738_MOESM1_ESM.xlsx-Table_S14-Table_S14_Mendelian_Randomization_analysis_on_the_causal_effect_between_obesity-induced_plasma_protein_and_HFrEF
Genes (21): IL1R1, PLAT, SERPINE1, ADM, HGF, LEP, MMP9, VWF, AGER, MPO, IL16, COL28A1, TNFRSF1A, ANGPT2, FGF19, CST3, COL1A1, TIMP4, GDF15, C5, OXT

Column: 12933_2025_2738_MOESM1_ESM.xlsx-Table_S13-Table_S13_Mendelian_Randomization_analysis_on_the_causal_effect_between_T2D-induced_plasma_protein_and_HFpEF; 12933_2025_2738_MOESM1_ESM.xlsx-Table_S15-Table_S15_Mendelian_Randomization_analysis_on_the_causal_effect_between_T2D-induced_plasma_protein_and_HFrEF
Genes (16): GSN, IL1R1, SELE, ICAM1, CTSO, TP53, GDF15, TFPI, CDH17, ANGPT2, TNFRSF1A, PLAT, REN, TNFRSF11B, CD8A, COL28A1

Column: 12933_2025_2738_MOESM1_ESM.xlsx-Table_S21-Unnamed_1; 12933_2025_2738_MOESM1_ESM.xlsx-Table_S21-Unnamed_10; 12933_2025_2738_MOESM1_ESM.xlsx-Table_S22-Table_S22_Protein_and_metabolites_mediator_effect_Bootstrap_method; 12933_2025_2738_MOESM1_ESM.xlsx-Table_S22-Unnamed_4
Genes (11): FGF19, CTSO, ANGPT2, REN, TP53, C5, IL1R1, GDF15, COL28A1, PLAT, TIMP4

Column: 12933_2025_2738_MOESM1_ESM.xlsx-Table_S24-Unnamed_1
Genes (4): IL1R1, IL1RAP, IL1B, IL1A
